Paper: PMC6873571 (part 4 of 4)
Source: Rummagene, which extracts columns of genes from supplementary tables. Genes are given as human symbols even where the study used another organism, and not in the table's order.

Column: 12864_2019_6264_MOESM6_ESM.xlsx-BV-Unnamed_2
Genes (92): ABCA8, ACAA1, ADGRA3, ADGRF5, ANGPT1, ANXA1, ATP2B4, ATP5F1B, ATP5MC2, ATP5ME, C2CD4A, C4A, CALHM5, CAVIN3, CCDC3, CELSR1, CENPI, CFAP43, CFAP46, CFD, CFTR, CIRBP, CKB, CLIP3, CNIH1, COPG1, CTTNBP2, CXCL14, CYCS, DDR1, EIF4G1, EXOSC6, FAM110D, FOXO3, GALNT16, GAPDH, GATM, GFPT1, GSTA1, GSTA2, HACD3, HNRNPDL, ITGB1, JADE2, KBTBD6, KLHL42, LRRC70, LY96, MEST, MFSD6, MPG, MT1A, MT2A, MTCL1, MYH11, MYH14, NAPRT, NTRK3, PDE5A, PDLIM5, PLPP2, PNPLA2, PPIA, PPP1R12A, QTRT2, RAB1B, RIPOR3, RP1, RPN2, SAT1, SCHIP1, SEC22B, SELENOP, SERPINE1, SERPINH1, SLC5A1, SLC6A6, SOCS6, SPEF2, SRPRB, TIMP1, TNS2, TRIM34, TRIM77, TSTD1, TUBA1A, TUBA1C, TUBB2A, TWIST1, VIPAS39, WLS, ZNF696

Column: 12864_2019_6264_MOESM6_ESM.xlsx-BV-Unnamed_5
Genes (1165): A4GALT, AARS1, ABCA2, ABCA6, ABCA7, ABCA8, ABCC5, ABCE1, ABCF2, ABCG1, ABHD4, ACAA1, ACACB, ACAN, ACE, ACP5, ACSS1, ACTA2, ACTG2, ACTN1, ACTN4, ACTR3, ACVR2B, ADAM22, ADAMTS8, ADAMTS9, ADD2, ADGRA3, ADGRB3, ADGRF5, ADGRV1, ADIRF, AFAP1, AGAP3, AGPS, AGTR1, AKAP6, ALDH18A1, ALDH1L2, ALDH6A1, ALG14, AMD1, AMOTL1, ANG, ANGPT1, ANGPTL1, ANOS1, ANPEP, ANXA1, ANXA2, ANXA3, ANXA5, ANXA6, AP1B1, APLNR, ARAP2, ARAP3, ARCN1, ARF4, ARHGAP22, ARHGAP32, ARHGAP42, ARHGEF37, ARHGEF38, ARL1, ARMCX3, ARRDC1, ASAH1, ASAP2, ASB2, ASIC3, ASMTL, ASNS, ASPSCR1, ATF7IP2, ATG2A, ATL3, ATM, ATN1, ATP10A, ATP1A1, ATP1A2, ATP2A2, ATP2B4, ATP5F1B, ATP5MC2, ATP5ME, ATP6V1C2, ATP7A, ATP8A1, ATP9A, AUTS2, AVIL, B4GALNT3, BAG2, BAHCC1, BAHD1, BAIAP2L1, BCL2L11, BCL6, BET1, BHLHA15, BMF, BMPR1B, BMX, BPNT2, BRCA2, BRF1, BRI3, BTBD10, BTC, C1D, C1orf198, C1orf210, C2CD4A, C2orf72, C3, C3orf62, C4A, CACNA2D1, CACNB2, CACYBP, CADPS2, CALCOCO1, CALHM5, CALM1, CALM2, CALR, CALU, CAP1, CAP2, CAPN2, CARD10, CARHSP1, CASQ2, CASZ1, CAV1, CAV2, CAVIN3, CBX5, CCDC146, CCDC149, CCDC190, CCDC3, CCDC88A, CCDC90B, CCDC9B, CCL24, CCL3L1, CCN1, CCN3, CCND2, CCND3, CCNG2, CCNI, CCSER1, CD320, CD82, CDC14A, CDC42, CDC42EP1, CDC50B, CDCP1, CDH1, CDH6, CDK14, CDK2AP1, CDK6, CDKL2, CDKN1B, CDKN1C, CDO1, CDON, CDR2, CDS1, CEBPD, CELF2, CELSR1, CENPE, CENPI, CEP95, CES3, CFAP43, CFAP46, CFD, CFL1, CFL2, CFTR, CGN, CHD7, CHDH, CHSY1, CIRBP, CKAP2, CKAP4, CKB, CLCN3, CLCN7, CLDN3, CLDN4, CLDN7, CLEC3B, CLGN, CLIC1, CLIC4, CLINT1, CLIP3, CLSTN3, CLTB, CLTC, CLTRN, CMTM4, CNIH1, CNN1, CNN2, CNNM2, CNNM3, CNTN1, COBL, COG1, COL11A1, COL14A1, COL27A1, COL8A1, COLGALT2, COPA, COPB1, COPB2, COPG1, COPZ2, COQ8A, CORO1C, COX5A, COX7A2, CPED1, CPM, CPSF2, CPXM2, CREB3L1, CREG1, CREM, CRISPLD1, CRY2, CRYAB, CSE1L, CSF1R, CSPG4, CSRNP3, CSRP1, CSRP2, CSTF2, CTBP2, CTDSP2, CTDSPL, CTNNA3, CTSD, CTSF, CTTNBP2, CUL7, CXCL14, CYB561, CYCS, CYP20A1, CYP4F3, CYRIA, DAAM1, DBP, DCBLD2, DCDC2, DDAH1, DDR1, DDX1, DDX18, DDX21, DEF8, DENND11, DGKQ, DHTKD1, DHX9, DIPK2A, DKC1, DKK1, DLL1, DMD, DNAH11, DNAH12, DNAH5, DNAH6, DNAI3, DNAJB11, DNAJB5, DNAJC10, DNM1L, DNMT1, DOCK6, DOCK7, DOK6, DPF3, DPT, DSC2, DSE, DSG2, DSP, DSPP, DSTN, DUSP7, DYNC1I2, DYNLT3, ECM2, ECT2, EEIG2, EFEMP1, EFHD1, EFNA1, EFR3A, EGFL7, EHF, EIF2S1, EIF3F, EIF3G, EIF3J, EIF3L, EIF4E, EIF4G1, EIF5A, ELAPOR1, ELAPOR2, ELAVL1, EML1, ENAH, ENDOD1, ENPP5, ENTPD7, ENTREP1, EPB41L5, EPCAM, EPHA3, EPHB4, EPHX1, EPPK1, EPRS1, ERBB3, ERF, ERH, ESRP1, ETV5, EXOC6, F8, FABP4, FADS1, FADS3, FAM110D, FAM111A, FAM114A1, FAM162B, FAM167A, FAM193A, FAM53B, FAT3, FBN2, FBXL19, FBXL22, FBXW4, FERMT2, FGGY, FHL1, FIBIN, FILIP1L, FKBP14, FKBP5, FKBP7, FLCN, FLNA, FLNC, FMO5, FOXC2, FOXK1, FOXO3, FSTL4, FTL, FURIN, FZD1, FZD5, GABRA1, GABRB2, GABRP, GADD45A, GADD45B, GALNT16, GALNT5, GALNTL5, GANC, GAPDH, GATM, GBF1, GEM, GFPT1, GIGYF1, GJA5, GJC1, GLDN, GLI4, GLIPR2, GLMP, GLRB, GLUL, GMPS, GNB5, GNG2, GNL3, GOLGA3, GOLT1B, GORASP2, GPC4, GPC6, GPCPD1, GPR146, GPR160, GPR180, GPR21, GPRC5C, GPT2, GPX7, GPX8, GRB7, GRHL2, GRIK1, GRN, GSTA1, GXYLT2, H1-10, H1-2, H2BC15, HACD3, HACL1, HAND2, HAUS6, HDAC4, HDAC7, HELLS, HEPHL1, HEXD, HGS, HID1, HIF3A, HIPK2, HMOX2, HNF1B, HNRNPA3, HNRNPDL, HOOK1, HOOK3, HOXB3, HOXB5, HOXB6, HPS1, HSD17B7, HSP90AA1, HSP90B1, HSPA13, HSPA14, HSPA2, HSPA4, HSPA5, HSPA8, HSPB8, HSPH1, HTR2A, HTR2B, HYDIN, HYOU1, IBTK, ID2, ID4, IER3, IFI27L2, IFITM1, IFT122, IFT46, IGDCC3, IGF1, IGF2BP2, IKBIP, IL10RA, IL11RA, IL33R, IL3RA, INTS2, IPO11, IQCJ-SCHIP1, IQGAP1, IQSEC2, IRAG1, IRF2BP1, IRF6, IRS1, IRS2, ITGA3, ITGA7, ITGA9, ITGB1, ITGB8, ITGBL1, ITIH3, ITPR3, IVNS1ABP, JADE2, JPH2, KATNBL1, KBTBD4, KBTBD6, KCNA5, KCNAB1, KCNE4, KCNK1, KCNMB1, KCTD10, KCTD14, KCTD20, KDELR2, KDELR3, KDM6B, KIF1A, KIF21A, KIF21B, KIF26A, KIF5B, KIFAP3, KLF15, KLF5, KLF9, KLHL23, KLHL42, KNL1, KPNA1, KPNA2, KPNA3, KREMEN1, KRT19, KRT8, KRT80, L1CAM, LAMA1, LAMA2, LAMA3, LAMC3, LANCL3, LDB1, LDB3, LDHA, LDLR, LEF1, LFNG, LGALSL, LGI2, LIMCH1, LIMK2, LIPA, LLGL1, LLGL2, LMAN1, LMNB2, LMO3, LMOD1, LMTK2, LPP, LRATD1, LRATD2, LRP10, LRP2, LRP2BP, LRPAP1, LRPPRC, LRRC45, LRRC59, LRRFIP2, LRRN1, LSM12, LTBP1, LY96, MAF1, MAGED1, MAGI3, MAL2, MAML3, MANF, MAOB, MAP1B, MAP2, MAP3K11, MAP3K7CL, MAP3K8, MAP7, MAPRE1, MAPT, MARK1, MAST3, MBNL3, MCAM, MCF2L, MCM2, MCM3, MCM4, MCM6, MDH2, MED28, MEGF9, MEOX1, MEP1B, MEST, MET, METTL17, MFSD6, MGP, MGRN1, MGST1, MIDN, MLLT6, MLXIP, MME, MMP15, MNT, MOCS1, MORC4, MORF4L1, MORF4L2, MOXD1, MPHOSPH6, MPND, MRGPRF, MRPL12, MRPL40, MSANTD3, MSN, MSRB3, MSX1, MT1A, MT2A, MTCH1, MTCL1, MTHFR, MTPN, MTURN, MUC1, MXI1, MXRA8, MYBL1, MYH11, MYH14, MYL6, MYL9, MYLK, MYO10, MYO1B, MYO1D, MYO5A, MYO5B, MYO5C, MYOCD, MYOM1, NAA50, NAALAD2, NAALADL2, NADSYN1, NANOS1, NAPRT, NATD1, NBAS, NBEAL2, NBL1, NCALD, NCS1, NDRG2, NDST3, NECAB3, NECTIN2, NEK6, NEXN, NF2, NFATC1, NFKBID, NHERF1, NHP2, NHSL3, NIBAN1, NIBAN2, NIPAL4, NIT1, NIT2, NMD3, NOL4L, NOLC1, NOP16, NOP58, NPDC1, NPY1R, NR1D1, NR1H3, NR4A3, NTRK3, NUCB2, NUF2, NUP205, NUP43, NUPR1, NUTF2, OGN, OPTN, OXA1L, P4HA2, PACS1, PALLD, PALM2AKAP2, PAPSS1, PAPSS2, PARK7, PATJ, PCDH1, PCDH12, PCDH15, PCDH7, PCGF5, PCLAF, PCNA, PCNX3, PDE2A, PDE4DIP, PDE5A, PDE9A, PDGFD, PDGFRB, PDIA3, PDIA4, PDIA5, PDK1, PDLIM3, PDLIM5, PDLIM7, PEAR1, PEG10, PENK, PER1, PER2, PERP, PFN1, PGAM1, PGK1, PGRMC1, PHF6, PHGDH, PHLDA1, PHLDB1, PIK3IP1, PIM3, PINK1, PIP4K2C, PIP5K1B, PITPNC1, PKDCC, PKHD1L1, PKIA, PKN1, PLA2G7, PLA2R1, PLBD2, PLCB1, PLCB4, PLCD1, PLCE1, PLD1, PLEKHA5, PLEKHF1, PLLP, PLPP2, PLPP4, PLS3, PLXNA4, PLXNB2, PLXND1, PML, PMS1, PNPLA2, PNPLA6, PNPLA7, PNRC1, POLA1, POLE, POLR1D, POLR2H, POMP, POPDC2, PPARA, PPARGC1A, PPDPF, PPFIBP2, PPIA, PPIB, PPIC, PPM1H, PPP1CB, PPP1R12A, PPP1R13B, PRDM16, PRDM5, PRDX4, PRDX5, PREPL, PRKD2, PRKG1, PRNP, PRR16, PRRC1, PRRG1, PRRG4, PRSS35, PRUNE2, PRXL2A, PSAP, PSMD1, PSMD10, PSMD14, PSPH, PTCHD1, PTER, PTGER2, PTGES3L, PTMS, PTPRD, PTPRF, PTPRT, PTTG1IP, PUS7, PYCR1, PYGM, QTRT2, RAB11FIP1, RAB15, RAB1A, RAB23, RAB43, RADIL, RALGAPA2, RALGDS, RALY, RAN, RANBP1, RANBP17, RAP1GAP, RAPGEF1, RAPGEF3, RASAL2, RASGEF1B, RASSF2, RASSF3, RASSF6, RBM24, RBM3, RBM47, RBP4, RBPMS2, RCAN1, RCN1, RCN2, RCN3, RECQL, REXO2, RFX6, RGL2, RGS17, RGS5, RHBDD2, RHBDL2, RHOBTB1, RHOF, RHPN2, RIN2, RIPOR3, RNASEL, RNF128, RNF144A, RNF152, RNF187, RNF19B, RNF223, RNPEPL1, ROMO1, RORC, RPN1, RPN2, RPS28, RREB1, RSL1D1, RSL24D1, RSU1, RYR3, S100A1, S100A10, S100A11, S100A6, S1PR3, SACK1H, SAE1, SALL1, SALL2, SAMD4A, SAMM50, SAR1A, SART1, SAT1, SATB1, SBSPON, SCARF1, SCD, SCIN, SCNN1A, SCUBE3, SDK2, SEC16B, SEC23A, SEC24A, SEC24D, SEC31A, SELENOP, SELL, SEMA3C, SEMA3D, SEMA3G, SEMA4F, SEMA6C, SEPTIN11, SEPTIN7, SERPINE1, SERPINH1, SESTD1, SETD1B, SF3B3, SFXN3, SGCZ, SH3BGRL, SHANK2, SHANK3, SHMT1, SHROOM1, SIPA1L3, SIRPA, SKA2, SLC10A7, SLC12A2, SLC14A1, SLC15A2, SLC16A1, SLC16A7, SLC22A3, SLC24A4, SLC25A29, SLC26A11, SLC28A3, SLC30A2, SLC35B4, SLC35E3, SLC37A1, SLC37A4, SLC38A1, SLC39A2, SLC39A8, SLC40A1, SLC41A2, SLC43A2, SLC44A4, SLC46A2, SLC46A3, SLC4A7, SLC5A1, SLC5A6, SLC6A17, SLC6A20, SLC6A6, SLC75A1, SLC8A1, SLMAP, SMARCD3, SMC2, SMCR8, SMPDL3A, SMU1, SMURF1, SNED1, SNN, SNRNP27, SNRPD1, SNRPG, SNX33, SOAT1, SOCS2, SOCS4, SOD3, SORCS1, SORCS2, SORL1, SOX12, SOX13, SOX17, SOX18, SPAG16, SPARCL1, SPATA13, SPC25, SPCS3, SPEF2, SPINT2, SPNS2, SPON1, SQSTM1, SRFBP1, SRL, SRP14, SRPRB, SSB, ST6GALNAC2, ST6GALNAC4, ST6GALNAC6, STAB1, STARD3, STAT6, STEAP4, STIP1, STK36, STRBP, STT3A, STX3, STXBP2, SUCLA2, SUCO, SYNGR2, SYNJ2, SYT13, TACC2, TACSTD2, TAF4B, TAF6L, TAGLN, TAL1, TBC1D22A, TBC1D8B, TC2N, TCAIM, TCEAL9, TCIRG1, TCP1, TCP11L2, TDG, TEF, TENM3, TET3, TGFB3, TGIF1, THBD, THNSL2, TIAM1, TIE1, TIGD1, TIMP1, TLCD3A, TMBIM4, TMC7, TMED3, TMED5, TMEM106A, TMEM165, TMEM182, TMEM200A, TMEM204, TMEM263, TMEM65, TMEM70, TMEM72, TMEM87A, TMEM94, TMPRSS2, TNC, TNFAIP3, TNFRSF21, TNFSF4, TNRC18, TNS2, TOMM40L, TOPBP1, TP53INP1, TPD52L1, TPM1, TPM2, TPM4, TRAM1, TRIM25, TRIM34, TRIM36, TRPV2, TSC1, TSLIG3A, TSPAN1, TSPAN17, TST, TTC38, TTLL7, TUBA1A, TUBA1B, TUBA1C, TUBA4A, TUBB, TUBB6, TWF1, UBA2, UBALD2, UBE2K, UBE2N, UBXN1, UGGT2, UGT8, UHRF1, ULK4, UNKL, USO1, VCL, VGLL3, VIPAS39, WBP2, WDR11, WDR17, WDR36, WDR45, WFDC1, WIF1, WLS, XK, XPO5, YES1, YPEL3, YPEL5, YWHAB, YWHAG, YWHAH, YWHAQ, YWHAZ, ZBTB4, ZBTB7B, ZC2HC1A, ZDBF2, ZER1, ZFAT, ZFP36L2, ZFYVE1, ZMYND8, ZNF106, ZNF177, ZNF217, ZNF358, ZNF367, ZNF438, ZNF467, ZNF502, ZNF687, ZNF697, ZNF703, ZNRF1, ZSCAN29

Column: 12864_2019_6264_MOESM6_ESM.xlsx-S-Unnamed_1
Genes (350): ABCA6, ABHD4, ACACB, ACP5, ACTA2, ADAMTS4, ADAMTS9, ADCY7, ADD3, ADGRF1, ADRA2A, AHNAK2, ALDH18A1, ALDH1L2, ALG14, ALPL, ALS2, AMD1, ANK2, ANXA2, ANXA5, APLN, APOD, AQP1, ARHGEF16, ARID5A, ARL4A, ARRB1, ARSL, ASAH1, ATG2A, ATP1A2, ATP6V1B1, ATP7B, BAIAP2L1, BCAS1, BCL2L11, BMF, BOC, C1QB, C1QTNF3, C1S, C2, C3, CALCOCO1, CALU, CCDC146, CCN1, CD180, CD274, CD38, CDH20, CDO1, CDR2, CGN, CHD5, CHDH, CHP2, CHSY1, CIITA, CILP, CLDN11, CLDN4, CLIP4, CLU, CMKLR1, CNIH1, CNN1, COL14A1, COL15A1, COL23A1, COPA, COPB2, COQ8A, CPZ, CRHR2, CROT, CRYBG1, CSF1, CTSD, CTSF, CTSZ, CYP7A1, DBP, DDX18, DHRS3, DKK3, DPT, DUSP10, EAF2, EFHD1, EFNA1, ELN, EMB, EPPK1, EPRS1, ERBB3, FAM114A1, FAM13A, FAM53B, FGD4, FILIP1L, FKBP14, FLRT3, FMO5, FOSL2, FOXP1, FTL, GALNT15, GATM, GBP2, GFPT1, GLUL, GOLT1B, GPC4, GPX3, GPX8, GRB7, GRIK1, GRIP1, GRN, GXYLT2, HDC, HKDC1, HMCN2, HNF1B, HOPX, HSPA13, HSPA2, HSPA5, HSPB6, HSPH1, IBTK, IER3, IFI6, IGF2, IGF2BP2, IGFBP2, IL1RAP, IL3RA, INPP5K, IRF1, IRF6, IRF8, IRS2, ISOC1, ITGA3, ITGA9, ITIH4, JADE2, KANK1, KCNK1, KCTD10, KDELR2, KDELR3, KIF26B, KIF5C, KL, KLF5, KLHL15, KNG1, KPNA2, KSR2, LAMA3, LAMC3, LMNB2, LOXL2, LRBA, LRP10, LRRC59, LRRN3, LY6E, LYPD6, LYSMD3, MAGED1, MAL2, MAMDC2, MAP1B, MCAM, MEP1B, MFAP4, MFAP5, MICAL2, MID1IP1, MMRN1, MNT, MOCS1, MORF4L2, MST1R, MTURN, MUC1, MUC4, MVP, MXI1, MYH14, MYL6, MYO1D, MYO5C, NDRG2, NELL1, NES, NET1, NFIL3, NHS, NHSL2, NLRC5, NMB, NOS1, NR1D1, NUCB2, OSBPL3, OSGIN1, P2RY12, P4HA2, PAICS, PARD6G, PCLO, PCP4, PCSK6, PDCD1LG2, PENK, PFKFB3, PIK3IP1, PLCD1, PLEKHH2, POSTN, PPDPF, PPIB, PPRC1, PRCP, PRICKLE2, PRKG2, PROX1, PRPS2, PRRC1, PRUNE2, PSAP, PTGER2, PTGS2, PTPN3, PTPRF, PYCR1, RAB15, RASSF6, RBP4, RELN, REPS1, RFFL, RHPN2, RIGI, RNF152, RP2, RPF2, RRBP1, RYR2, S100A1, S100A10, S100A9, SAMD12, SCG3, SCIN, SCML1, SCN3A, SCN3B, SCNN1A, SCUBE1, SDK1, SEC13, SEC16B, SEC23A, SEC24A, SEC24D, SELL, SEMA6A, SERPINB7, SLC12A2, SLC16A6, SLC27A2, SLC2A13, SLC35B3, SLC35E3, SLC39A2, SLC41A2, SLC43A2, SLC45A4, SLC46A3, SLC5A6, SLC60A1, SLCO4C1, SLITRK4, SMOC2, SNED1, SOBP, SOD3, SPINT2, SPON1, SPSB3, SRGAP3, ST14, ST6GALNAC6, STC1, STEAP2, STING1, STIP1, STON2, SULT2A1, SYCP2, TAGLN, TBC1D4, TBC1D8B, TC2N, TCEAL9, TCF23, TCP11L2, TEF, TGIF1, THBD, TIMP1, TMEM106A, TMEM140, TMEM263, TMEM86A, TMPRSS2, TMT1A, TNFRSF19, TP53INP1, TPM4, TRPV5, TRPV6, TSLIG3A, TUBA1A, TUBA1B, TUBA4A, TUBB, TUBB2B, UBALD2, UGT1A6, UNC93A, UNKL, VCL, VSIG10, WARS1, WBP2, WDR72, YPEL3, ZDBF2, ZNF367, ZNF385D, ZNF438, ZNF521

Column: 12864_2019_6264_MOESM6_ESM.xlsx-S-Unnamed_5
Genes (364): ABCA6, ABHD4, ACACB, ACP5, ACTA2, ADAMTS4, ADAMTS9, ADCY7, ADD3, ADGRF1, ADRA2A, AHNAK2, ALDH18A1, ALDH1L2, ALG14, ALPL, ALS2, AMD1, ANK2, ANKRD26, ANXA2, ANXA5, APLN, APOD, AQP1, ARHGEF16, ARID5A, ARL4A, ARRB1, ARSL, ASAH1, ATG2A, ATP1A2, ATP6V1B1, ATP7B, BAIAP2L1, BCAS1, BCL2L11, BMF, BOC, C1QB, C1QTNF3, C1S, C2, C2CD4A, C3, CA2, CALCOCO1, CALU, CCDC146, CCN1, CD180, CD24, CD274, CD38, CDH20, CDO1, CDR2, CGN, CHD5, CHDH, CHP2, CHSY1, CIITA, CILP, CLDN11, CLDN4, CLIP4, CLU, CMKLR1, CNIH1, CNN1, COL14A1, COL15A1, COL23A1, COL6A1, COPA, COPB2, COQ8A, CPZ, CRHR2, CROT, CRYBG1, CSF1, CTSD, CTSF, CTSZ, CYP7A1, DBP, DDX18, DHRS3, DKK3, DPT, DUSP10, EAF2, EFHD1, EFNA1, ELN, EMB, EPPK1, EPRS1, ERBB3, FAM114A1, FAM13A, FAM53B, FGD4, FILIP1L, FKBP14, FLRT3, FMO5, FOSL2, FOXP1, FTL, GALNT15, GATM, GBP2, GBP4, GBP6, GFPT1, GLUL, GOLT1B, GPC4, GPX3, GPX8, GRB7, GRIK1, GRIP1, GRN, GXYLT2, H1-2, HAS2, HDC, HKDC1, HLA-A, HLA-DOB, HMCN2, HNF1B, HOPX, HSPA13, HSPA2, HSPA5, HSPB6, HSPH1, IBTK, IER3, IFI6, IGF2, IGF2BP2, IGFBP2, IL1RAP, IL3RA, INPP5K, IRF1, IRF6, IRF8, IRS2, ISOC1, ITGA3, ITGA9, ITIH4, JADE2, KANK1, KCNK1, KCTD10, KDELR2, KDELR3, KIF26B, KIF5C, KL, KLF5, KLHL15, KNG1, KPNA2, KSR2, LAMA3, LAMC3, LMNB2, LOXL2, LRBA, LRP10, LRRC59, LRRN3, LY6E, LYPD6, LYSMD3, MAGED1, MAL2, MAMDC2, MAP1B, MCAM, MEP1B, MFAP4, MFAP5, MICAL2, MID1IP1, MMRN1, MNT, MOCS1, MORF4L2, MST1R, MTURN, MUC1, MUC4, MVP, MXI1, MYH14, MYL6, MYO1D, MYO5C, NDRG2, NELL1, NES, NET1, NFIL3, NHS, NHSL2, NLRC5, NMB, NOS1, NR1D1, NUCB2, OSBPL3, OSGIN1, P2RY12, P4HA2, PAICS, PARD6G, PCLO, PCP4, PCSK6, PDCD1LG2, PENK, PFKFB3, PIK3IP1, PLCD1, PLEKHH2, POSTN, PPDPF, PPIB, PPRC1, PRCP, PRICKLE2, PRKG2, PROX1, PRPS2, PRRC1, PRUNE2, PSAP, PTGER2, PTGS2, PTPN3, PTPRF, PYCR1, RAB15, RASSF6, RBP4, RELN, REPS1, RFFL, RHPN2, RIGI, RNF152, RP2, RPF2, RRBP1, RYR2, S100A1, S100A10, S100A9, SAMD12, SCG3, SCIN, SCML1, SCN3A, SCN3B, SCNN1A, SCUBE1, SDK1, SEC13, SEC16B, SEC23A, SEC24A, SEC24D, SELL, SEMA6A, SERPINB7, SLC12A2, SLC16A1, SLC16A6, SLC27A2, SLC2A13, SLC35B3, SLC35E3, SLC39A2, SLC41A2, SLC43A2, SLC45A4, SLC46A3, SLC5A6, SLC60A1, SLCO4C1, SLITRK4, SMOC2, SNED1, SOBP, SOD3, SPINT2, SPON1, SPSB3, SRGAP3, ST14, ST6GALNAC6, STC1, STEAP2, STING1, STIP1, STON2, SULT2A1, SYCP2, TAGLN, TBC1D4, TBC1D8B, TC2N, TCEAL9, TCF23, TCP11L2, TEF, TGIF1, THBD, TIMP1, TMEM106A, TMEM140, TMEM263, TMEM86A, TMPRSS2, TMT1A, TNFRSF19, TP53INP1, TPM4, TRPV5, TRPV6, TSLIG3A, TUBA1A, TUBA1B, TUBA1C, TUBA4A, TUBB, TUBB2A, TUBB2B, UBALD2, UGT1A6, UNC93A, UNKL, VCL, VSIG10, WARS1, WBP2, WDR72, YPEL3, ZDBF2, ZNF367, ZNF385D, ZNF438, ZNF521

Column: 12864_2019_6264_MOESM6_ESM.xlsx-Complete-Unnamed_2
Genes (262): AADAC, AANAT, ABCG2, ACSL1, ADA2, ADAP1, ADGRA3, ADGRB2, ADGRF5, ADGRG5, ADGRG6, ADGRL1, AIF1, AKT2, ALOX15B, ALOX5AP, ANGPT1, APOL3, ARMH4, ATOH1, ATP2B4, B3GLCT, BAAT, BAK1, BEX3, BMAL1, BOD1L1, BTN2A1, C1QC, C1orf162, C2CD4A, C4A, CA2, CALHM6, CARMIL1, CASP4, CAVIN1, CAVIN3, CCL2, CCL28, CCN2, CD209, CD247, CD274, CD40, CD55, CEACAM20, CELSR1, CEP83, CERS4, CHD1, CKB, CLDN24, CLEC20A, CLIP3, CMTR1, COPS9, CRACR2A, CRACR2B, CRIP1, CXCL14, CXCL9, CXCR4, CYP2S1, CYP51A1, CYSLTR2, DDC, DDR1, DEUP1, DHRS4, DHX58, DMTN, DNAJC25, DUSP1, ECI2, EDNRB, ENTPD1, ERG, ERO1B, ESR1, FBXO32, FCRL1, FCRL3, FFAR2, FYB1, GALNT15, GALNT16, GBP6, GLIS2, GSAP, GSTA1, GSTP1, HBEGF, HLA-DMA, HMOX1, HOGA1, HPRT1, ICAM1, ICAM2, ICAM3, IDI1, IDO1, IFI16, IFI30, IFIH1, IFIT5, IGFBP3, IL15, IL4, IL7, IL7R, INSIG2, IRF1, IRF8, ITGAM, ITGB2, ITGB3, JADE2, JAML, JCHAIN, KBTBD6, KCNN3, KLRK1, KNG1, LAIR1, LAT2, LILRB3, LIPG, LPAR2, LRRC37A, LY86, LY96, LYVE1, MACO1, MAP2K6, MAT2A, METTL27, MINDY4, MMP14, MOB4, MS4A6A, MS4A8, MSLN, MSMO1, MT-CYB, MTCL1, MTRES1, MUC16, MYH11, MYH14, MYH6, NABP1, NAMPT, NEMP2, NOCT, NOS1, NOS1AP, NREP, NTRK3, NUDT14, OASL, OGT, OPALIN, OPRL1, ORC2, P3H1, P3H3, P3H4, PAPPA, PAXBP1, PCDHA13, PCDHA4, PCDHA6, PDCD1LG2, PDLIM5, PIK3CG, PILRA, PLPP2, PMEPA1, PNPLA2, PRKAB1, PROS1, PRRT2, PSMB8, PSMB9, PTGR1, PTPRC, PUDP, RARG, RBM38, RGCC, RIPOR2, RNASE6, RP1, RPL7A, S100A12, S100G, SAMD9, SDC1, SELENOK, SERPINE2, SERPINH1, SHFL, SIGLEC10, SIGLEC12, SLA, SLAMF7, SLC11A1, SLC1A1, SLC23A1, SLC29A1, SLC2A1, SLC47A2, SLC5A3, SLC71A2, SLC9A1, SLC9A4, SLF1, SLFN14, SMAP2, SP100, SPI1, SPINK9, SPN, STEAP1, STING1, SULT1A1, SULT1E1, SUSD6, TAPBP, TBX21, TENM4, TGFBI, TGFBR1, TIMP1, TIMP3, TIMP4, TLDC2, TLE1, TLR6, TLR7, TMEM273, TNFRSF1B, TNFSF10, TNFSF13B, TRAFD1, TRIM34, TRIM77, TUBA1A, TUBA1C, TUBB2A, TWIST1, TXNRD1, USF3, WLS, WNK1, XIAP, ZAP70, ZBP1, ZC3H12A, ZFP3, ZNF280B
